Paper: PMC6301214
Source: Rummagene, which extracts columns of genes from supplementary tables. Genes are given as human symbols even where the study used another organism, and not in the table's order.

Column: Table_1.DOCX-1-Candidate_Gene; Table_1.DOCX-2-Candidate_Gene
Caption: rs10906923 of FAM171A1, rs9468199 of ZNF184, rs60298754 of MMP16, rs4073221 of SATB1, rs143918452 of ALA**S1**  Click here for additional data file
Genes (14): ELOVL7 GALC IL1R2 FGF20 NMD3 SH3GL2 FAM171A1 COQ7 USP25 ITPKB MMP16 ZNF184 SATB1 TOX3

Column: Table_1.DOCX-3-Candidate_Gene
Caption: rs10906923 of FAM171A1, rs9468199 of ZNF184, rs60298754 of MMP16, rs4073221 of SATB1, rs143918452 of ALA**S1**  Click here for additional data file
Genes (13): FAM171A1 FGF20 NMD3 GALC SH3GL2 ELOVL7 TOX3 USP25 IL1R2 ZNF184 MMP16 ITPKB SATB1
